Gene lists read by software from the paper's tables and supplementary files (Rummagene). Names were converted to human gene symbols, whatever the organism studied; row order is not kept.

Genes (30): NFKBIA, PTGS2, PPARG, ADRB2, DPP4, KCNH2, GABRA1, AKT1, CASP3, MMP1, NOS3, F2, ODC1, BCL2, TNF, CASP8, VEGFA, SCN5A, RELA, MMP2, AKR1B1, NOS2, PTGS1, CAV1, STAT1, PRSS1, PLAU, BAX, AR, CASP9
Column: ijms-26-09225.nxml-Table_3-Gene

Paper: PMC12470726
